Paper: PMC7695154
Gene lists read by software from the paper's tables and supplementary files (Rummagene). Names were converted to human gene symbols, whatever the organism studied; row order is not kept.

Column: metabolites-10-00451.nxml--Isolate_1
Caption: identified fungi includes endophytic fungi from horseradish and soil fungi from the same soil (**Table 1**)  List of identified horseradish root endophytes and soil fungi used in the studyS1S2S3S4S5S6S7S8S9S10S11S12S13S14S15S16S17S18S19S20S21S22S23S24S25S26
Genes (14): PSMD1, RPS13, RPS15, RPS16, RPS17, RPS18, RPS19, RPS20, RPS21, RPS23, RPS24, RPS25, RPS26, RPS5
